Paper: PMC3521240
Source: Rummagene, which extracts columns of genes from supplementary tables. Genes are given as human symbols even where the study used another organism, and not in the table's order.

Column: fimmu-03-00378.nxml--Unnamed_2
Caption: In the effort to identify the PTX**3**  List of the NET component proteins and proteins belonging to the PTX3 complexGene nameELANELTFAZU1CTSGMPOPRTN3LYZDEFA1 and 3PTX3BPICAMPH1F0H2AH2BH3H4MNDAS100A8S100A9S100A12ACTB, ACTG1MYH9ACTN1, ACTN4LCP1KRT10CATENO1TKT
Genes (22): H1-0 S100A8 CAT PRTN3 ELANE LCP1 S100A12 KRT10 MYH9 MPO CTSG CAMP S100A9 PTX3 TKT LYZ AZU1 LTF BPI H2BC21 MNDA ENO1
